Gene lists read by software from the paper's tables and supplementary files (Rummagene). Names were converted to human gene symbols, whatever the organism studied; row order is not kept.

Genes (307): IQCJ-SCHIP1, CASD1, RTN1, SOCS4, DYSF, SETD2, RNF43, CA10, LAPTM4B, COL6A1, BAP1, ATP11C, COL13A1, ANKRD44, LRSAM1, EFNA5, MAP6, HTR4, MMP11, GRIN3A, WDHD1, DNAJB12, ADGRV1, PHF21A, UNC5B, DZIP1L, KCND3, TRABD2B, ZNF423, RGSL1, PTPRE, HS6ST2, MCM5, UBE4A, ASTN1, LRIG1, SLC39A11, PLEKHM2, RUFY3, GPC1, CTC1, MTCL1, PRR5, UVRAG, SNX24, DKK3, MCC, CREG2, FAM20A, ITGB4, SDK1, CAMK1D, IQCJ, CHMP7, SLC12A7, PROM2, PITX2, PHETA1, MAD1L1, SH2D1A, SYCP1, SRP68, BTD, RPIA, NFIB, PRKAG2, TMEM40, ENDOU, SAMD11, ITK, CHRNA6, UBR4, MMS19, SLC33A1, ABCC4, RALY, PRDM6, COL20A1, DCAKD, MDGA2, RGS9, VANGL1, NRP2, ETS1, ACSS1, GMPS, PPWD1, TPD52, ABHD2, DNAH1, EPHX4, HEATR1, CAMKK2, ATP13A5, NEGR1, NFKBIE, ZNF469, ERP44, TNC, HS6ST1, ETFBKMT, JPH3, BRINP1, KIZ, SLC47A1, DOCK7, FSTL4, BRAP, AXIN2, NTM, MSI2, CNTN2, MSRB3, ABCA1, PTPRN2, ANKDD1A, LRP8, FAM174A, GALNT17, SUFU, MALT1, DVL3, TRERF1, NPLOC4, CASS4, KLHL14, CCND3, NXN, FGD3, SKAP1, CHD6, CBL, UBA6, GAP43, EXD3, HPSE, WEE2, KLHL40, MNAT1, MORC2, RILPL1, C7orf57, IFT172, SIDT1, TOB2, HIVEP1, BHLHE23, SCRIB, SV2C, CARS2, BIN1, DAG1, GSK3B, CLUH, FAM168A, MCM3, FSTL5, SAMD4A, FOXP1, CSMD2, SMG6, IKBIP, CUX1, USP5, P2RY8, HIP1R, AVL9, KANK3, TMEM18, RHOT1, ADAM12, GHR, ABTB3, EPHB2, RNASEH2B, TNFAIP3, TBX3, FGF12, MPC2, EDIL3, NXNL2, AHCY, SLC38A12, SLC37A3, USB1, DCPS, EXTL3, NRG2, WDR59, RBFOX2, NFATC2, DNAH9, FANCM, WSCD2, SPRY1, SH3GL2, SARNP, RHOG, ZIC4, PIM1, LATS2, ANKS1A, ERBIN, TLL2, MECOM, CDH20, STX8, CCDC25, IL20RB, RAD54L2, PNPLA7, ATG10, USP31, PDLIM4, CSNK1G1, GGT1, ANKRD11, CDH23, STAB2, JAK1, VPREB3, LRRK1, EIF1, TEAD3, CENPK, P2RX3, RNF123, MTFR1L, ITPRIP, ADAMTS2, HACL1, MLLT6, RAPGEF1, DUSP14, OPCML, CDK3, IGF2BP3, ASXL2, ATP13A2, NLE1, RAI14, MYO1D, ASPSCR1, NCOA5, VAV2, FBN3, PAPPA2, ESRRB, GRID2IP, WDFY3, KALRN, SCN5A, RNF220, ADAM19, OR8D4, CPEB4, CAPN5, CCM2, ANKRD52, TWF2, SF3B3, AKAP1, SIM1, KCNB1, NCOR2, MYO5A, GJA3, GLG1, BICDL1, ZBTB16, KLHL18, APAF1, SNX29, SIN3A, EBF1, PLXNA4, NIPAL4, ARK2C, SSRP1, ITPR1, RP1, MB, TADA3, UBOX5, RNF213, GNG11, MYO18B, ARHGEF1, ITCH, NLGN4X, ARID5B, DOC2B, MYOG, IQGAP2, NCOA1, SLCO3A1, ITPK1, PRKCB, B3GAT1, HEBP2, DAB2IP, ADAM33, IP6K3, XPR1, PACS2, CRY2, SCAP
Column: srep45564-s2.xls-Sheet1-Unnamed_15
Caption: Supplementary Dataset 1

Genes (16): COL6A1, RPIA, UBE4A, PLEKHM2, PLXNA4, UBA6, USP5, ADAMTS2, RHOG, SLC47A1, EPHB2, VAV2, KANK3, ABCA1, MALT1, CRY2
Column: srep45564.nxml--Gene_Name
Caption: overlapped with the DEGs that were identified in the present study (Fig. 10 and **Table 3**)  Eighteen DMGs that overlapped with DEGsABCA1ADAMTS2ANKRD47COL6A1CRY2EPHB2GSTT1LMALT1PLEKHM2PLXNA4RHOGRPIASLC44 A1SLC47A1UBA6UBE4AUSP5VAV2

Paper: PMC5381223
